Source: Rummagene, which extracts columns of genes from supplementary tables. Genes are given as human symbols even where the study used another organism, and not in the table's order.

Genes (37): ANXA1 BATF CD200R1 CD69 CISH CLEC12B CLEC4A DACT1 FCRLB FFAR3 FOXQ1 GOLGA8T HLX HRH4 IGSF3 IL10 ITPRIPL2 MYH10 NXPE3 P2RY1 P2RY12 PDCD1LG2 PLEKHA7 PPBP PRNP RHOH RMI1 SOCS1 SYN2 TARP TDRKH TGM2 TIMP4 TNFRSF10D TTC9C WNT5B XK
Column: NIHMS1908116-supplement-supplemental_figures_files_included.pdf-3-Unnamed_2
Caption: Antibody and panel details are listed in **Supplementary Table 1**

Genes (34): AIM2 CCDC9B CCNE2 CEP97 CLEC12A DCUN1D3 ECHDC1 EDN1 ERI1 F3 GYG1 HCAR3 INAFM2 KBTBD6 LOC105373989 MAP2K6 MCF2L2 OLR1 OXER1 PITRM1 PTX3 RAB19 RIPK2 SIGLEC12 SLC1A4 SLC25A25 STAMBPL1 SUCNR1 TM2D2 TMEM52B TRMT10A WHAMM ZNF124 ZNF705A
Column: NIHMS1908116-supplement-supplemental_figures_files_included.pdf-4-SULT1C4
Caption: Antibody and panel details are listed in **Supplementary Table 1**

Genes (44): ACD ANKRD34B ARRDC3 BCL9 CD274 CDC42EP2 CDKN1B CITED2 CREBL2 CSF1 ECHDC3 EPOP FAM110B FCGR1A FRAT2 GPR65 H3C15 HCAR2 IL1A INHBB KRR1 LHFPL2 LIMS3 MKKS N4BP2 NEK9 PDE4B PPP1R3B PYROXD1 RASD1 SLC25A40 SLC26A6 SLC7A11 SLCO4C1 TMEM106A TTN TUBA1A TUBA1B TUBA1C XK ZC3H8 ZNF250 ZNF670 ZNF695
Column: NIHMS1908116-supplement-supplemental_figures_files_included.pdf-5-OTUD6B
Caption: Antibody and panel details are listed in **Supplementary Table 1**

Genes (43): AK2 AURKA CASS4 CCL4L2 CCNH CHMP7 COMMD5 CSTF1 CTNS CXCL1 CXCL3 EIF1B FKBP1A FOSL2 FRMD4B GADD45A H2AC18 H4C14 KCNK5 KCNK6 MACIR MTMR10 PLAU PLEKHF2 PTGER4 QSOX1 RNF19B ROGDI RSPH3 SDCCAG8 SLC25A6 SLC5A3 SNX8 SPINT2 TASL TM7SF3 TMEM64 TNFRSF10A TOGARAM2 TRMT5 XBP1 XK ZNF281
Column: NIHMS1908116-supplement-supplemental_figures_files_included.pdf-6-PTRH2
Caption: Antibody and panel details are listed in **Supplementary Table 1**

Genes (45): ADPGK ANPEP ATP1A1 ATXN1 BCL2L11 BCL6 CEP19 CHCHD7 COMMD2 CYTIP DYNLT1 GABARAPL1 GPR141 GPR27 HDAC2 IL10RA IL1R1 LMBR1L MAST2 MGAT1 MYLIP MYO7B NAIF1 NFIL3 NOL7 NUDT4 NUDT4B OSGIN2 RAB5A RAB9A RBM15 RHBDD2 RSKR SAMSN1 STK26 TMEM71 TREML2 TSEN34 TSPYL1 TSPYL4 UBE2J1 UBE2Z UQCRC1 ZEB2 ZNF394
Column: NIHMS1908116-supplement-supplemental_figures_files_included.pdf-7-CASP10
Caption: Antibody and panel details are listed in **Supplementary Table 1**

Genes (46): ADM AMD1 ARHGEF2 BBC3 C1orf74 CKAP4 CLEC5A CMTM1 DBN1 DNAJA2 ETV3 GPX1 INSIG1 ITPRIP KATNBL1 KLF10 LACC1 LRRC25 LSM10 LTB LTB4R MAP2K3 MARCKSL1 MIDN MYD88 NR4A3 ORAI3 OSGIN1 PRMT2IP PTTG1IP RFT1 RIPK4 RPS6KA1 SERTAD3 SLC39A1 SMIM15 TERF2IP TIGD3 TMBIM1 TNFSF14 TWF2 XK YWHAG ZBTB7B ZMYND15 ZNF12
Column: NIHMS1908116-supplement-supplemental_figures_files_included.pdf-8-GCC1
Caption: Antibody and panel details are listed in **Supplementary Table 1**

Genes (42): ACOD1 ANXA2R APOL1 APOL4 BATF2 C19orf12 C2orf80 CATIP CCL8 CFL2 CGAS CHMP4C COL15A1 CXCL10 DDIT4 DRC4 FERRY3 GBP1 GSDMC HCAR1 HELB IFIT2 IKZF4 IL12B IRF1 KRT17 LIF LOC105371932 MAFB PPA1 PUS3 RHOB SEPHS2 SEPTIN4 SLAMF8 SNAI1 SOCS3 TIFA TMEM126B TNF UBXN8 ZC3HAV1
Column: NIHMS1908116-supplement-supplemental_figures_files_included.pdf-9-MIR6753
Caption: Antibody and panel details are listed in **Supplementary Table 1**

Genes (48): AMIGO2 APOBR ARF6 B4GALT2 C17orf58 C3orf38 CD109 CD300LB CXCR4 DEK DVL2 EBLN2 EIF2S3 EIF4G2 GAB3 HSPA8 ING3 INHBA ITPR1 KLHDC8B LYRM1 MAP3K11 MED29 MGME1 MSL3 NET1 NFE2 NUFIP2 PCED1B PDE4DIP PGD PLEKHO1 PLK1 PLPBP PTPN6 RELA RHOV RIOX1 SGK1 SIGLEC5 SMPDL3A TM2D3 TMEM252 VPS37C ZBTB10 ZNF443 ZNF70 ZNF780A
Column: NIHMS1908116-supplement-supplemental_figures_files_included.pdf-10-ZNF24
Caption: Antibody and panel details are listed in **Supplementary Table 1**

Genes (10): DNASE1L1 DUSP28 EVA1B GPR4 NFKBIL1 POLR1H SMIM13 STX1A TRNP1 ZNF778
Column: NIHMS1908116-supplement-supplemental_figures_files_included.pdf-11-ZNF263
Caption: Antibody and panel details are listed in **Supplementary Table 1**

Paper: PMC10331420
